Gene lists read by software from the paper's tables and supplementary files (Rummagene). Names were converted to human gene symbols, whatever the organism studied; row order is not kept.

Genes (396): PPP6R1, LDHAL6A, ACADS, ZNF646, SULT1A1, GBP7, GADL1, TBC1D13, GPR137C, NLRC4, PSTK, RMDN1, CTF1, LNP1, SOX15, SFXN2, NIPAL1, SMPD3, PHGDH, PRODH2, NAT8, SLC17A3, PNP, PON1, BHMT2, ABHD3, PPP6R3, RAPGEF6, GGT1, MED23, PTK7, ACOX1, HIBCH, ACSM2A, ALDH1L1, CDK12, TOR2A, SLC17A1, BORCS7, AKR7A2, TTC38, CYP7A1, COMT, ABCC3, CFAP251, PECR, DHTKD1, SLC6A20, TMEM268, SCO2, PTPA, AKR1C2, SPOUT1, MAU2, DOLPP1, NOTCH4, UPB1, TRIM38, IFT172, HSD17B12, ASNS, SLC17A4, SPTLC3, ACOT7, LIPC, HMGCS2, CERS4, NIT2, DYNC2LI1, SLC7A6OS, TLCD2, ENO3, ACY3, AKAP19, DDTL, B4GALT6, DNAJC16, SCO1, LATS1, HOOK2, RIBC2, SLC38A7, GSTM2, HTR3D, SAA4, TOMM70, LY96, HSPA2, FMO3, FOXRED2, TTC16, OPLAH, FEN1, CYP4A22, CEP89, PEX6, TMEM163, DOCK7, ATIC, PRODH, AKR1C3, DUOXA1, PHYHD1, FBXL19, TMEM86B, HPS5, SYCE2, ATP13A1, KMO, SH2D3C, DOLK, PTRH1, UGT1A6, TMEM230, SCD5, FAM151A, CFAP157, CYP2E1, PPP1R36, PM20D2, CHKA, DMGDH, CASP9, SCARB1, ACOT1, PDXDC1, HPS1, NUP188, CYP2C8, CYC1, ALPL, FMO1, UGT1A1, C1QL3, SLC7A5, UBE2W, MREG, PYROXD2, TMEM258, NR2C2AP, TRIM8, LACTB, FADS1, SLC16A9, FADS3, TMC4, TXN2, CYP2C9, GSTA5, AKR1C4, KLF1, RAD1, NFATC3, ALDH7A1, HES2, MLXIPL, S100A10, NADK2, EXOSC4, CPNE3, SYNE2, DGLUCY, INCA1, THEM4, AGA, ANGPTL3, NAALAD2, CYP2A6, LDLR, UGT2B15, APOC1, DDI2, ULBP2, AGMAT, SPIRE2, ZPR1, SLC2A11, FMO4, AQP10, STX4, CYB5R3, SPRYD4, RILP, MBOAT7, AOC1, CHRNA5, ADSL, SEC14L2, PPDPFL, MAGOH, GPAA1, CRAT, L2HGDH, FADS2, ACSF3, PNPLA3, PPM1K, ABCC5, KLHDC7B, ZBED11, ABCG8, ALMS1, TRMU, MSH4, SLC28A1, PDLIM1, TMEM229B, UGT1A4, EGFL8, ACADM, TIGD5, TMEM220, SPG7, PLA2G15, ABCG5, HYKK, SLC7A9, ESS2, PTER, SLC22A5, FAAH, GSTT2B, CYP3A7-CYP3A51P, IVD, CDK9, PCNA, ACSM6, ACADSB, UNC119B, EPB41L2, ABCC1, GCDH, UGT1A5, ACOT4, FUOM, D2HGDH, CHD7, ATP10D, UGT2B11, CROCC2, HNF1A, ENTPD7, HPD, ABCC2, MIF, TIMP4, IKZF5, GMPR, TXNDC16, SAT2, PYCR3, PAOX, GOT2, TRAM1, MYH3, RTBDN, UPP1, ABCG2, SPRN, BHMT, MTHFR, ACSM1, SLC30A6, HEATR4, GNMT, DCP1A, OAT, ANKH, RIOX1, RBMXL1, SLC30A4, FOLH1, SLC22A3, JMY, HSD17B4, SULT2A1, SLC22A4, SLC6A13, F12, NAPRT, HSD3B7, EIF4A1, ACOT2, GTSE1, CAD, WBP1L, GCH1, PDLIM5, CALR, EEF1D, RAB8B, DUOX1, DPEP1, ANPEP, SLC22A2, ADPRM, SDCBP, SMLR1, AP2S1, TPRKB, CYP4A11, COMMD8, MRO, KYAT1, ARG1, C4orf33, GSTA2, ATF6B, TMEM150C, SLC25A28, SCD, ACSM3, SKP2, GAL, UGT2B17, FARSA, TYMP, ECI2, CDA, ACOT11, ZFP1, CPT2, NUDT8, MAB21L4, FDX1, IRF1, ARVCF, SUSD2, DDT, ATRAID, ELOVL2, TMEM176B, DVL3, NCAPH2, GTF2H1, LDHA, ETFDH, BCAT2, GSTM1, MCCC1, AGPAT1, ATMIN, AFG2B, FAM43B, PPID, CNNM2, UBXN2B, NTAN1, KYAT3, SLC6A12, CIMAP1B, TMEM70, PPP2R5D, GSTM5, SLC5A6, YJU2B, GSTA1, ESCO1, STX1B, KNSTRN, PSMA4, GFUS, PSMD9, CZIB, MROH7, SLC27A2, MIGA2, MROH6, RABGGTB, TMPRSS11E, ABCA7, SLC30A3, LRRC8A, SLC25A48, SETD1A, DNPH1, BPHL, GATM, RBP4, TIGAR, SPATA33, ECI1, MAF1, CHMP1A, LYPLAL1, MCM6, CNPY3, DNASE2, ACSM5, BST1, LRRC75B, ENDOG, NAT2, DBH, IL7R, CENPN
Column: mmc2.xlsx-PMID36055244-Gene
Caption: Multimedia component 2

Genes (13): RORA, SLC7A1, LDLR, SLC43A1, SLC7A3, SLC7A2, SCARB1, SLC27A2, RORB, RORC, CD36, NPC1L1, SLC38A4
Column: mmc6.xlsx-Sheet1-Sensor_name
Caption: Multimedia component 6

Paper: PMC10310484
